Paper: PMC7643398
Gene lists read by software from the paper's tables and supplementary files (Rummagene). Names were converted to human gene symbols, whatever the organism studied; row order is not kept.

Column: 12943_2020_1270_MOESM1_ESM.docx-1-circCUL2
Caption: Human GC cell lines (AGS, SGC-790**1**)  Additional file 1: Table S1. siRNA and RNA oligonucleotides sequences. Table S2. The primer sequence of qRT-PCR
Genes (8): CFL2, CLTA, MYH10, ROCK2, GAPDH, BMAL1, TAOK1, STX12
